Paper: PMC10622984
Gene lists read by software from the paper's tables and supplementary files (Rummagene). Names were converted to human gene symbols, whatever the organism studied; row order is not kept.

Column: jcav14p3335s2.xlsx-S1-Table_S1_Summary_of_recognized_cuproptosis-related_genes_and_immune_checkpoint_genes
Caption: Supplementary tables  Click here for additional data file
Genes (92): ADORA2A, ATP7A, ATP7B, BTLA, BTN2A1, BTN2A2, BTN3A1, BTNL3, BTNL9, CD160, CD209, CD226, CD27, CD274, CD276, CD28, CD40, CD40LG, CD47, CD70, CD80, CD86, CD96, CEACAM1, CTLA4, DBT, DLAT, DLD, DLST, FDX1, GCSH, HAVCR2, HLA-A, HLA-B, HLA-C, HLA-DMA, HLA-DMB, HLA-DOA, HLA-DOB, HLA-DPA1, HLA-DPB1, HLA-DQA1, HLA-DQB1, HLA-DRA, HLA-DRB1, HLA-DRB3, HLA-DRB4, HLA-DRB5, HLA-E, HLA-F, HLA-G, ICOS, ICOSLG, IDO1, KIR2DL1, KIR2DL2, KIR2DL3, KIR2DL4, KIR2DL5A, KIR2DL5B, KIR2DS1, KIR2DS2, KIR2DS3, KIR2DS4, KIR2DS5, KIR3DL1, KIR3DL2, KIR3DL3, KIR3DS1, LAG3, LGALS9, LIAS, LIPT1, PDCD1, PDCD1LG2, PDHA1, PDHB, PVR, SIRPA, SLC31A1, TDO2, TIGIT, TNFRSF14, TNFRSF18, TNFRSF4, TNFRSF9, TNFSF14, TNFSF18, TNFSF4, TNFSF9, VSIR, VTCN1

Column: jcav14p3335s2.xlsx-S2-Table_2_The_immune_checkpoint_genes_correlated_with_cuproptos-related_genes
Caption: Supplementary tables  Click here for additional data file
Genes (13): ATP7A, ATP7B, DBT, DLAT, DLD, DLST, FDX1, GCSH, LIAS, LIPT1, PDHA1, PDHB, SLC31A1

Column: jcav14p3335s2.xlsx-S2-Unnamed_1
Caption: Supplementary tables  Click here for additional data file
Genes (17): ADORA2A, CD160, CD276, CD40, CD70, CD96, HLA-A, HLA-DMB, HLA-E, LGALS9, PDCD1LG2, PVR, SIRPA, TNFRSF14, TNFRSF18, TNFRSF4, TNFSF9

Column: jcav14p3335s2.xlsx-S3-Table_S3_The_differentially_expressed_immune_checkpoint_genes_related_to_cuproptosis-related_genes
Caption: Supplementary tables  Click here for additional data file
Genes (16): ADORA2A, CD160, CD276, CD40, CD70, CD96, HLA-A, HLA-DMB, HLA-E, LGALS9, PDCD1LG2, SIRPA, TNFRSF14, TNFRSF18, TNFRSF4, TNFSF9
